Paper: PMC10684098
Gene lists read by software from the paper's tables and supplementary files (Rummagene). Names were converted to human gene symbols, whatever the organism studied; row order is not kept.

Column: pgen.1011033.s002.xlsx-H-Table_H_Association_between_predicted_gene_expression_and_25OHD_levels
Caption: Table A in **S2 Appendix**  Supplementary Tables.(XLSX)  Click here for additional data file
Genes (9): CDC42EP3, CEBPZ, EIF2AK2, GPATCH11, HEATR5B, NDUFAF7, PRKD3, QPCT, STRN

Column: pgen.1011033.s002.xlsx-Q-Unnamed_4
Caption: Table A in **S2 Appendix**  Supplementary Tables.(XLSX)  Click here for additional data file
Genes (11): ABCA1, C1orf94, DTX3, HERC2, KCTD8, NOX4, PCLO, PDE8B, SEMA4B, SLC45A2, UNC5CL
